Paper: PMC9220170
Source: Rummagene, which extracts columns of genes from supplementary tables. Genes are given as human symbols even where the study used another organism, and not in the table's order.

Column: biology-11-00811.nxml--Gene_Name
Caption: were used. The sequences of all primers used in real-time PCR are shown in **Table 1**  Primers for real-time PCRGAPDHSELENOTSELENOMSELENOFSELENOKSELENOSSELENONDIO2AMFRKRTCAP2DDOSTSTT3ASTT3BRNF5DERL1DERL2DERL3CHOPGADD34PUMABIMATF-4ATF-6XBPuXBPsCAS-3CAS-4MAP3K5MAPK-8BAXBAKGPX1GPX2GPX3GPX4TXNRD1TXNRD2TXNRD3
Genes (31): DDIT3, GAPDH, DDOST, RNF5, MAP3K5, STT3B, GPX1, TXNRD2, DERL3, STT3A, DERL2, DIO2, PPP1R15A, KRTCAP2, GPX4, AMFR, SELENOF, BCL2L11, TXNRD1, GPX2, BAK1, SELENOS, SELENOT, SELENON, DERL1, SELENOK, BAX, GPX3, TXNRD3, BBC3, SELENOM
